Paper: PMC3439920
Source: Rummagene, which extracts columns of genes from supplementary tables. Genes are given as human symbols even where the study used another organism, and not in the table's order.

Column: supp_gks538_nar-03205-n-2011-File008.doc-1-GeneSymbol
Caption: Supplementary Data
Genes (21): PPARG, CDKN1A, CREB1, NR3C1, CDX2, MET, RPS6KB1, BIRC5, ETS1, CDK6, TGFBR2, CDC42, SLC7A5, ADAM9, SEC23A, BCL2, PTEN, SP1, CCNE1, IGF1R, RHOA

Column: supp_gks538_nar-03205-n-2011-File008.doc-2-GeneSymbol
Caption: Supplementary Data
Genes (38): GATA2, KCNQ1, ADD3, HOXA5, TRIM63, FOXO3, HAND2, CDKN1B, RHOA, ZFPM2, KLF5, PTPA, CCN2, PAK4, PTEN, HAS2, CDC42, SPRED1, PDCD4, IGF1, MEOX2, MEF2A, ACE, TBX1, CASP3, KCNJ2, VCAM1, COL1A1, PIK3R2, DLL1, KCNH2, CCND2, IRX5, GJA1, MED13, CDKN1C, HSPB6, NELFA

Column: gks538.nxml--Gene; gks538.pdf-3-Gene
Caption: a descending order. The top 20 interactions were selected as potential cancer-related key interactions (**Table 1**)  The top 20 interactions associated with miR-155STAT1SMAD1CEBPBRPS6KB1PMLFOSCSF1RBIRC3JAK2ETS1TFECRB1SMAD5SPI1TCF4PAK7RAC1FOXO3HDAC9CTSS
Genes (20): SMAD5, RB1, PML, PAK5, SPI1, SMAD1, RPS6KB1, CTSS, BIRC3, HDAC9, TCF4, JAK2, CSF1R, FOXO3, TFEC, STAT1, CEBPB, RAC1, ETS1, FOS

Column: supp_gks538_nar-03205-n-2011-File007.xls-OK-GeneSymbol
Caption: Supplementary Data
Genes (122): BCL2L1, RAB14, E2F2, LMO2, IGF1R, PDCD4, FOXO3, BACH1, CTTN, AFF1, ICAM1, ZEB2, WASF3, GNAI2, CD44, CCND2, IL6R, E2F3, RPS6KB1, HOXD10, AKT3, PRDM1, RUNX1, DNMT3B, MMP1, KCNMA1, KLF4, FSCN1, TNK2, ITGA5, BAK1, SOX2, APC, CRK, EGR1, BCL2L11, CCND1, ABL1, ITGB8, ETS1, ESR1, DLC1, PTEN, CCNE1, EZH2, E2F1, PAK1, LASP1, ZYX, PIK3R1, MKI67, EGFR, CAND1, ZEB1, DNMT1, PLCG1, CDC25A, DNMT3A, ATM, MYCN, BCL2, SHMT2, HMGA2, CASP3, SMARCA5, SOCS1, CDH1, CD46, SIX1, MYCBP, SMARCD1, PLAU, YWHAZ, RECK, EGR2, SPRY2, MAPK7, PTPN11, TIMP3, ANXA1, ROCK2, RB1, BMI1, SOD2, CDC42, IRF4, BMPR1B, RDX, PDK1, DHFR, YY1, MYB, TP53, CDKN1B, KIT, MET, PRKCA, CAV1, FOS, NOTCH1, MAPRE1, CCKBR, TP63, CDK6, FOXC1, SNX1, SMAD5, NOTCH2, NFKB1, PKM, YAP1, BCL2L2, KRAS, MCL1, PIK3R2, AKT2, DDIT4, ERBB3, TRAF6, ALCAM, PPP6C, JAK2
